Paper: PMC4640868 (part 3 of 4)
Gene lists read by software from the paper's tables and supplementary files (Rummagene). Names were converted to human gene symbols, whatever the organism studied; row order is not kept.

Column: pone.0142061.s001.xlsx-Table_K-Unnamed_4
Genes (1729): TIMELESS, ELOVL5, CCDC50, SERINC5, TUBA3E, TNRC6A, SPOCK1, SYCE1, DENND1B, MPP7, PDLIM5, TIPE3, PCCA, USP14, NDUFAF2, MTRR, CDH6, SMARCE1, NRG3, H4C8, SLC13A1, OSTN, MGAT4C, UQCC2, CHD7, PLPPR5, TMEM108, TESPA1, SAMTOR, FGF1, RS1, MAB21L3, LMBRD1, EREG, CRYBG3, SPG11, TMEM244, AKT3, ASPM, TBX5, KCNS2, OSBPL3, SPATS2, SHOC2, PFN2, GPC5, RLN2, SLC25A35, KDM7A, AGPAT4, AHR, RNF32, NELL1, PPM1K, IFNL1, ZBBX, IQUB, SCN8A, ZBTB3, KIF20B, KRTAP7-1, PAQR8, TMEM131, APC, STAG2, CPQ, SRSF11, SPATS2L, TSPYL5, LRPPRC, OR4K5, ALS2, SLC6A15, MAGI3, CRISP1, NTM, TBX18, NTNG1, DNER, CTNND2, MRPS28, C10orf88, SGMS1, PCED1B, ECPAS, INSC, AMIGO2, ADAM12, CUX1, DNAH8, COL4A4, VPS50, MIB2, MYL12A, ILRUN, TMEM132C, MON2, NT5DC1, C12orf75, SMCO2, MLLT10, FBXL17, LRRC58, ANGEL1, SH3RF2, NAP1L1, ACER3, FMO4, RFT1, PANX1, CTCF, TJP1, WDR74, IMPG2, RELN, STT3B, LHFPL6, GRK4, IL1RAPL2, MRPL11, GRM7, BBOX1, MORC2, PHF14, BCL2L2, PRKCE, CYP4F3, PTPRD, SCAF4, TGFBR3, RTL4, CCDC60, TAS2R1, ARHGEF12, JHY, CLCN4, TOMM6, MRPL14, TPBG, KLHL12, SMYD3, SLC40A1, SDC2, KDM4C, ADCY2, RBP7, ZCCHC2, PCYT1B, PLA2G5, FHIP2A, DLGAP1, MBIP, FOXN3, DYDC1, GBF1, GAB2, PRKAA1, SYDE2, CSTPP1, TBC1D8, SNX6, AFAP1L2, SOBP, CNIH4, ARPP21, TBC1D2B, GLRA3, NSMCE2, PKNOX2, IL1B, ARHGEF6, ZMYM4, LCORL, HIPK1, PDZD2, PIGN, URI1, ACER1, TATDN2, BRAP, PDK1, NEIL3, TRPC6, ACYP2, FXN, KCNMA1, ANKRD26, ZP2, GALNT5, THSD7B, SLC38A9, PTN, KIF13A, HGF, STX8, MAP4K4, WDR64, FAM177A1, KCNK12, CDH7, WASL, TMEM245, KLRD1, DYNC2I1, EXOC2, RGS6, MPDZ, SIPA1L3, EGFR, TANC2, NXPE3, MOCS2, BAIAP2L1, PRDX1, MAPK8, NEK7, NRN1, GTF3C3, RND3, RAPGEF2, CDK8, SMIM43, JADE1, MYNN, DHCR7, GON4L, ELAVL2, CTNNA2, COBL, IMPG1, ZFYVE9, BTBD9, ZNF81, ATP7A, FJX1, NSFL1C, MED30, TRAF6, TAF4B, DCAF17, LMTK2, GPATCH2, RORA, PREX1, GNAS, ARFGEF1, PTPRO, GCNT2, GRM3, ASXL2, HCN1, PDZRN4, UBB, NECAB1, LYPD6, SEC23A, GRM1, FRYL, SPRR2G, DDR2, SH3RF3, UBE2G2, SPATA1, SIRT1, PIBF1, SRGAP1, SNAI2, RNF114, CDC27, ENOX2, UBE2B, GTPBP4, PRKCA, BIRC6, TPH2, CPNE4, XIRP2, TRAT1, IL1R2, DROSHA, CILK1, REEP3, CD2AP, KBTBD2, METTL4, MACF1, TPRG1, KANSL1L, RPRD2, OSMR, ASAP2, DHRS12, RAPH1, HNMT, GMDS, GNPDA1, SPINT1, NIN, RABGAP1, DAW1, SLC38A6, MACROD2, HRH2, TSPAN17, RDH10, PTCHD1, RTTN, THNSL1, PDE7B, CALB1, ADAM23, CDC42EP3, SMCHD1, RIMS4, DAB1, TFEC, ARB2A, ZNF717, CDH10, JAK2, NCOR1, PSD2, SLAMF1, MYH9, NIPBL, TFPI2, RGS5, KRTDAP, TAAR5, ATPAF1, CELSR1, PTPN4, AGPAT3, RGS21, ARRDC3, SLC38A12, HERPUD2, SORBS2, SDK2, YTHDF2, ARFGEF2, RBM33, ZFP64, GRID2, NRIP1, TET1, ADGRL2, RTN4, ZSCAN31, AXDND1, BOC, STAT6, STARD13, MET, GABRB1, AHI1, PRELID2, PCNX1, TRAM2, ALKBH8, LIPC, HOXC13, IBTK, HS2ST1, HTR1B, CEACAM4, KHK, DRAXIN, SH3BGRL2, SRPK1, GALNT2, KLHL8, ELP4, TENM2, SMC5, ZNF608, SH2D1A, SOSTDC1, UBE2QL1, NUP160, SRP54, CAVIN2, RAP1A, PRDM1, LRRC8B, OR8S1, RNF24, GRIK2, SRRM1, DTNB, DDX4, RAD51AP1, GABRQ, EPC2, ZNF675, BTF3L4, CAPN8, STK38L, EPS8, MCM9, TP53BP2, ATAD2, HK2, SOX5, RNLS, PDE1B, HLX, CPNE8, CA8, PAH, TMEM87A, SREK1, CGAS, ABCA13, CCN2, BCHE, ACVR2A, TLL1, MDM4, C19orf47, PGR, TTN, DHX9, KCNT2, TDRD5, C2orf80, NFYC, RAPGEF4, GALNT16, MPP3, ADGRB3, DNAH6, VSTM2B, SYCP2, PAX9, HYDIN, PTPN1, DCDC2, PAM, BACH2, ANKFN1, EIPR1, FLNB, MSL3, BLTP1, FERMT2, GTF2B, TRAPPC3L, TSHZ3, RASGRF2, GNS, EYA2, AFG2A, PTGS2, BDNF, KIAA0825, NTRK1, NFKBIA, ATRNL1, CNBD1, MRO, LHFPL3, ADAMTS15, SPAM1, P2RY4, PRELID3A, LTBP1, CLEC2A, PPDPFL, ZNF462, SMPDL3A, ROPN1L, CNTN4, EGLN3, CDK14, RABGAP1L, POU3F4, MEOX2, ENOX1, C8orf34, RSPH14, LCA5, COL1A2, DCDC1, TBX15, SSX2IP, XYLT1, KCTD18, KAT7, FAM81B, UVRAG, GK5, NR1D2, C4orf33, CAMTA1, CLDN12, OSBPL6, LMBR1, KLF6, ZNF573, AIG1, SEC16B, IGSF5, SSPN, PAPPA, LEMD1, TBXAS1, PTPRM, SULF2, ADGRF1, DEFB112, RPS20, CEP85L, LARGE1, MYO1D, GPR83, NCK2, ERBB4, L3MBTL4, UNC5A, CEBPZ, CDKN2A, NOVA1, EYA4, DNAH5, PRAG1, GPR12, CCER1, PGAP1, RFPL4B, THAP2, PDE4D, ZNF248, CHRM3, TNPO3, SND1, USP13, TMEM67, NUFIP1, KCNK13, CNTNAP5, MAN1A2, COG6, LMNTD1, FMN2, SP3, DGKB, OR6C4, DPP6, ANKRD29, SLC15A4, UBR2, PTCD2, CNTN5, NEUROD1, KRTAP19-8, VEGFA, MINK1, DNAAF9, CFL2, STAU2, PCDH20, CPEB3, GCKR, ZFR, INA, IFNGR1, GSS, LRRFIP2, PHIP, CYB5R1, EGFLAM, BMS1, TFPI, NPR1, FNDC3B, CAND1, STAP1, SESN3, CWC22, RCBTB1, ADGRL4, LAMB4, HMGCLL1, ANKRD12, EMILIN2, CNTNAP2, MYRIP, SYBU, BCAS3, SNTG1, KDR, WAPL, COBLL1, DGKI, AKAP6, GNPTAB, BRCA1, MYO16, PRKD1, IGFBP3, CDK6, CACNA2D1, GNB1, MED13L, CDC25A, AGPS, POSTN, PAPPA2, VCAM1, CREB5, GREB1L, SEL1L2, POU2AF2, SPINK2, TRIM2, ICOS, ITPR2, ARFGEF3, TSC22D1, PSME1, C2orf69, CTNNA3, SUN3, UNC5C, HNRNPR, NKX2-1, RAD18, ARID4B, RAB30, CDH4, NELL2, GPD1L, BANK1, CXADR, LYPLA1, STC1, ZNF320, TBX3, LAMB1, PLCXD3, ATP7B, EDNRB, PPME1, ZNF624, RAI14, LNX1, ASXL1, C8orf76, INTS2, ACP3, B3GALT1, CDH23, PPP1R12A, NCR2, WDR17, ABI2, ZC3H15, AGPAT5, RBMS1, BMPER, GPBP1, ZNF530, INSM2, THSD7A, JAZF1, UBAC2, RPAP3, KIF14, TTC9B, NF1, AMER2, MED24, SVIL, PARD3B, CDYL, ETV1, MEMO1, E2F7, DCUN1D4, TNNI3K, CHMP4B, APBB2, UBR5, KLHL31, CD83, THSD1, FNBP1L, GFM2, SPAG17, KLHL1, HOMER1, CDK15, OR4C15, ST18, CHSY3, LYZL4, ACTN4, HCFC2, LRRTM4, TIAM1, PUS7, PFDN4, PRSS54, EPS8L2, SCIN, RIMS2, DOCK9, DNAH11, HMGB3, TXNDC9, PRORP, ZNF385B, MTERF1, PDCD2L, PTPRG, ZBTB8B, TOX, AACS, ETAA1, AMPH, ALMS1, PDGFD, ZNF124, KLF3, ESRP1, ATP9B, RBFOX2, CLEC7A, MDFIC, C4BPA, BCL11B, CTCFL, ZBTB34, CCDC7, CYP2A13, UBE2O, RYR2, SAMD13, CERS6, MYO9A, CAPN5, ADAMTS20, PAG1, COL28A1, ODC1, ADCYAP1, PCBP1, ADORA3, NHEJ1, NPVF, CDH9, LPAR5, FBXO11, CBLL1, OSBP2, NCOA7, LRBA, PLA2G4A, NMU, PTPN12, NIBAN1, PRDM2, NCOA3, STPG2, PTPRN2, RBFOX1, RAD51B, F8, ERC1, POP4, NRSN1, TM9SF3, ZFAND3, ULK4, BAGE, CYP2J2, PLEKHG4B, FERRY3, ARGLU1, B3GAT2, CHN2, DNPH1, PDIK1L, PPP1R12B, GPR161, SPEF2, LDAH, TANC1, ACSM6, CHODL, RXFP1, ACMSD, BRMS1L, TUBGCP4, GLS, MELTF, CNTLN, SKIL, RSBN1, KYNU, BAZ2B, C7, EVI5, MTPN, SORCS3, RHOBTB3, JARID2, COL11A1, SERTAD2, APOB, RB1, NPR3, GRIA1, IL38, GLI3, ACO2, INSIG2, ARHGEF26, KCNK1, CUL5, SLC44A5, FABP7, KATNAL1, ELK3, IL36B, PCDH17, TMEM170B, GKAP1, BPIFA1, EPHA7, PKIA, ACTR1B, VWC2, TMEM74, ZNF17, QTMAN, MARCHF11, CBX5, ZNF423, HMGA2, FAM20C, HOPX, JRKL, IFNGR2, ELFN2, CRHR1, DLG2, KCNIP4, MAGI1, MAP2K6, GPR63, PDK4, CHST9, CRIM1, TUBB6, TAF5L, CSRNP3, SIRPA, CEP68, SEPTIN9, ZSWIM6, THOC2, PLEKHM3, GGA2, TRIM9, ST6GAL2, AGAP1, ERI2, ZBTB10, ZHX3, PINX1, RNASE4, MIPEP, ACP7, OR1E2, HMGXB4, VWA8, ST7, RBFOX3, CCNDBP1, SMAD6, CIT, NRXN1, ZNF98, RREB1, ASIC2, GTF2I, KCTD3, EPAS1, SCGN, SMC1B, MATN1, GALNT17, CYBRD1, PKIB, MICU3, KLF7, ACTR2, SPPL3, NFASC, KCNN2, MSI2, POLR1D, FCGBP, SLC44A4, FAM3C, PIK3C2B, BMPR2, PRDM9, DYNC1I2, RASSF3, KCND3, ANKS1A, ZNF318, ABTB3, SUGCT, CDH24, SLC44A1, RAPGEF6, BHLHE41, SCN9A, DISP1, ZNF679, GRIA3, ARMH3, CYRIB, PCBD1, CLVS1, FNIP1, ERCC6, TERT, IQCF5, EYS, AGFG1, HTR3B, RBM28, CLYBL, PTPRT, GULP1, GLRX5, SYNCRIP, LNPK, MCOLN2, CLPB, RHBDD1, FAM43A, LNPEP, CD96, PTPRZ1, ARFGAP3, CARF, NRF1, GAREM1, SATB2, SAMD4B, IRF4, AFF2, KCTD1, MSTN, HMGCS2, BABAM2, DPY19L3, SPINK5, TUBGCP3, CCDC126, CCDC30, TMPRSS15, STK31, CHCHD6, BUB1, ADAMTS14, MRPL3, CBLB, KIF6, PPHLN1, POU6F2, EEA1, ITIH2, CAMSAP2, UBE2U, UCHL5, RSPO4, PHKB, HK3, CD44, PPFIA2, SP8, FBXO21, UQCRFS1, ST7L, SCP2, RIPK2, PEX5L, MAN1A1, SERP2, ACVRL1, CALCRL, MIXL1, CELF1, C12orf71, RPS16, NDUFC1, SYNJ1, LGSN, UACA, SPIN4, ZNF521, EGLN2, MYO10, CCDC54, SULF1, ATP6V1G3, DAB2, TP53RK, RIMS1, CD109, COL5A2, ZNF622, STIL, DLD, CADM2, RASAL2, CPED1, TRERF1, LCLAT1, PAFAH1B2, POTEA, KIAA1549, PCLO, NHLRC3, AFF3, CR1, AMOT, LRRC1, ZIC3, ROR1, LURAP1L, GPR158, RCAN2, PRSS23, INPP4B, WIPF3, LEKR1, DPP10, ADAMTSL1, DPYSL3, TRMT11, NCCRP1, MAGI2, SLK, TLR5, AFG1L, GLYATL3, TLCD4, NUFIP2, IMMP2L, GPHN, NREP, MBOAT2, MAPK10, DYNAP, RPS12, KMT2C, RASSF8, HNRNPLL, LYPD1, ESRRG, TYW5, CACNB2, GALNT7, USH2A, CX3CR1, ARL4A, SCAF8, HDAC9, GNGT1, SLC44A3, FOXP1, BMPR1A, NUBPL, AP5M1, LRRIQ1, DSE, NPY, NCOA2, HS6ST2, ARMC9, BUD13, OR4L1, SYT14, SNAP91, FRK, EIF2AK3, MLLT3, SPIRE1, PLCB1, DYNC2I2, DCC, SGK3, RGL1, CA10, CORIN, AGXT2, STMN1, LRRCC1, PROS1, FBN2, GEMIN8, DGKG, STON1-GTF2A1L, EIF5B, SLC38A2, EFHC1, MAP2, HEATR5A, SMAD9, MYOM1, UBXN2B, REV3L, STARD8, PIK3C2G, FOXO1, KIT, SLC35A1, SEC22B, DPYD, PLG, LMO7, TRPC3, CLIP1, CHL1, HEXIM2, SELENOP, NKX2-8, TMEM117, ADAM9, SLC4A10, PCDH7, GDNF, AUTS2, ATOSA, RBMS2, FOCAD, RALA, ITGAV, BTG4, SULT1C4, CHEK2, FIP1L1, SUGT1, ACVR1C, USP25, PIK3AP1, BMP2K, CD40LG, SLC24A2, WDR70, CNTN6, SLC8A1, BMP5, SYNE1, SERPINB9, ERCC4, ZNF382, MMP1, SMARCC1, PDE5A, BAG2, PTPRK, XPR1, IRAG2, RAB21, CFAP20DC, CNTN3, PKHD1, C6, MLIP, DYRK3, BRCA2, TSPAN13, OSBPL10, PARP1, FGD5, MYH7B, N4BP2, BMAL2, ACACA, AOX1, ARHGAP24, MRPS30, OR2A12, CADM1, GXYLT1, JAKMIP3, PDE7A, C3orf49, ZDHHC5, PRR3, TRMT13, IRX4, COL15A1, MAP3K7, EPB41L5, CRACD, CAV1, GPRIN2, SCN3A, NAALAD2, COMP, ZNF804B, MCC, DOK6, ABCB1, PDE11A, VTCN1, BCAT1, RUNX1T1, SMYD1, CD302, MBNL2, NNT, DSCAM, SRSF3, ITPRID2, TEC, INO80D, ERG, PIK3R6, RNGTT, PPCS, UBE2V2, SCN7A, PELI2, RIT2, GASK1B, GRM4, ZNF609, PNPLA1, LRIG2, SEZ6L, NT5E, SPTSSA, MAP3K15, PAPOLG, ARSJ, NSMAF, NEK5, SLC20A2, ZNF644, EEF1A1, BRIP1, TTC23L, RAD54B, HMCN1, TPTE, ANKRD28, SLC30A8, TG, ZNF804A, PRR12, FBXO42, GSX2, CBLN1, ZZZ3, C1orf87, NTN1, COX6C, HMMR, F3, COPS8, MRPS22, BOLL, KCTD16, CFAP70, PLD5, BEND6, COL21A1, C10orf71, DYNC1LI1, DST, CELF2, MRPL42, CLIC5, NRAP, PAIP2B, USP42, CHMP1B, SLC4A4, CEP112, MARCHF1, TSEN15, ORC5, FOXP2, CSMD3, CEP95, NRP2, ANKRD33B, AEBP2, DNAH7, VAPA, CHCHD7, MFSD11, MRPS9, NLK, NBEAL1, MARCKS, PGLYRP3, DUS4L, SCFD2, TIAM2, HECW2, ADGRG7, IGF2BP3, PPP1CB, KCNU1, ERC2, EBF3, PCDH9, ELAC2, SLC38A1, NOX3, MAML3, CDKAL1, COG5, PTK7, MAML2, SREBF2, ZKSCAN1, FARS2, MAST2, MEP1A, PLXNA2, SLC5A8, CAPZB, TEAD1, NKD1, LGALS14, CARMIL1, FOXO3, RAB3GAP1, PDE4DIP, HNRNPF, COX7B2, ADTRP, PUM3, NDUFV2, LRRC66, ARMC2, ARID1B, AUH, PPM1A, MTDH, TRIM37, IL1RAPL1, PARP8, DOCK4, VPS33B, TFAP2B, MAEL, PDE1A, NDST3, EDEM3, POLR3B, SLC25A13, SLC36A1, FRG2C, HIBCH, SLC12A7, CMKLR2, WDR75, PRSS48, SIK2, TANK, ATP8B4, XPNPEP1, LAMA2, PMS1, CATSPERT, CTNND1, ZC3H7A, VAV1, PALS1, SLPI, CXorf66, TMEM182, CDC42BPA, FAT3, DYNC1I1, PHACTR2, CSMD2, UTRN, WDR31, XKR4, TXNRD1, NAB1, NBAS, ANKIB1, ORMDL1, TXNDC11, NKAIN2, KCNG1, TNFRSF13B, HDGFL1, DNAJB4, COCH, NRXN3, PSMA6, METTL9, SLC35B3, MCTP1, ESYT3, ABLIM1, CCDC39, UPP2, NRP1, KIF2A, SHPRH, SELENOI, APCDD1, SKAP1, MFSD1, CCDC186, PODXL2, TRAK1, ENTHD1, SENP6, ELOVL6, CTNNA1, EPHB2, TRPC4, SPIDR, ZCCHC14, PARN, TSC22D2, TBCD, MOXD1, ARHGAP15, MANEA, SLAIN2, TAFA1, TTC28, CACHD1, RALGAPA1, DSCC1, PLB1, FBXO28, GABRA3, PPP4R2, ZNF365, TMSB4Y, NCAM1, LRP11, CDCP1, PARD6B, CFAP97, CRYAB, SLC25A12, CDH18, PRIM2, RHOH, SLC9A9, TSHZ2, SALL4, CPA6, MSRB2, RAVER2, GNA13, UNC5CL, DMP1, WDR41, ADGRL3, MEIS1, GFOD1, WDR87, INHBC, OPRD1, FZD1, REV1, RASSF2, LRFN2, NFIA, YIPF5, HAND1, ALK, NDUFAF6, ADAMTS16, DHX29, TEKT2, ZNF420, HSD17B6, STAMBPL1, RPL7, SF3B1, VWA5B1, FGF10, SLC25A21, ASTN1, TCP11, LPIN1, BMP7, TNIK, CSDE1, RIBC2, CAP2, SHTN1, IQGAP1, GRHL2, SLC17A5, ACVR1, EHBP1, LIFR, MIB1, EPS15, SRFBP1, THRB, KIF21A, RERE, ATAD2B, PCBD2, PTAFR, ITSN2, PPP1R9A, EIF4G3, DOCK11, S1PR1, TMEM196, CRYZ, PLA2G4C, HNF4A, MARCHF6, TARBP1, MBOAT1, COX7A2, DDX3Y, RGMB, SLC39A10, RFX4, PTCHD4, PHF3, NUP58, MNAT1, CAPN2, TMEFF2, PLCH1, ABCA1, DCLK3, ABCB7, FHAD1, PTCH1, PCDH15, GFRAL, NFIB, VCX3A, PLXDC2, CDC73, MTM1, RAB12, RNF220, TBC1D22A, BZW1, LMAN2L, RYBP, LPP, SAMD4A, PPP4R1, SEMA3C, NUCKS1, UBE2E2, TTF2, ASZ1, LETMD1, GNG4, PIEZO2, MID1, SLC35F2, CLNK, ARHGAP5, CD3E, TDRD6, TRAPPC8, TREML2, PARVB, OR2J3, ZMYM2, RASGEF1A, CAMK1D, GPRC5D, PPIE, NPAS3, SRP19, PLCL1, PAK1, PFKP, ABI3BP, ZEB2, UBXN4, LIMCH1, TBL1XR1, PALLD, KIF11, MARK1, MOB4, NEUROD6, HSD11B1, TRIO, FSTL4, FBXO27, NALF2, CACNB1, TMEM184C, ARHGEF11, KLHL32, TFCP2, GABRB2, JMJD1C, PRPS1, PATJ, SMARCD2, ABCC4, ANO1, DPY19L1, ZNF536, IKZF2, NCOA5, ARL6IP6, ANKRD13C, OGFRL1, GIMAP7, MELK, TMEM33, IL17A, EML4, CBR4, ATOH1, CEP135, GALNT13, PIK3CB, DMD, PACRGL, VPS13D, KCNH5, XKR7, PHACTR1, LGALS13, PRKCQ, UQCRB, SERPINB6, ATP8A1, PITPNB, NR4A2, GAS2, NID1, FGFR2, MTF2, CHST11, DYRK2, HEXA, COL24A1, SPRYD7, SPRY2, LDHB, OSBPL8, SOS1, RASA3, CD74, QKI, S1PR3, EXOC4, RP1, PTP4A1, BAZ1A, DDC, CHAF1A, GALNT15, MTMR12, RBMS3, RLN1, SIM1, BBX, KRIT1, HDAC1, CEACAM21, OMA1, FER, GSTA1, HERC4, STK10, RALBP1, ENTREP1, ANKRD55, C12orf42, USP32, PDCD5, RBM39, SEMA6A, HECTD4, GNAQ, PTHLH, KIF5B, SNRNP200, JCAD, NCALD, SCML4, SPRED1, SLC16A1, AK5, DLG1, FRY, TMEM229A, WWOX, HACE1, UBE3D, SLC9A1, SLC16A7, CUL1, SLC1A3, CLSTN2, ATP6V1H, MYO1B, NDRG3, NEGR1, TRAPPC9, STAT3, PIKFYVE, GCFC2, SGIP1, CNIH3, SGCD

Column: pone.0142061.s001.xlsx-Table_K-Unnamed_7
Genes (1238): UMODL1, CIMIP5, GJB5, NRF1, FOXG1, DDX1, HMG20A, RAB10, FBXO34, ERI3, RNASE4, POU2AF3, CCDC148, B3GLCT, TBC1D8, CRABP2, ZC3H15, LYPD6B, FOXA1, SCUBE3, PRICKLE2, KANSL1, CTRC, CHRNA9, GNG12, UCK2, CITED4, TARS1, GFOD1, AFAP1L2, BTF3, ZNF444, DTL, RSBN1L, ARHGAP17, KLHL6, SGIP1, ATP6V1C2, POU6F2, PGM5, CUEDC1, KRT3, DCLK2, ELMO1, GNAL, UBE2U, TRAM2, BAZ1A, INPP5B, MITF, GLCE, CXCL2, ILKAP, SPAG17, MSI2, TOM1L2, MAP3K10, ACCSL, RALGAPA2, GUCA2B, CAPN8, FNBP4, EFCAB11, VPS37A, WSB1, NAT2, ATF6, NLRP11, MBOAT2, TM9SF3, TLE4, HEATR5A, MEIS1, IQSEC1, CCDC85A, CA12, CHST2, CDKL5, MTURN, SBF2, TUBGCP3, MIA2, CACNA1D, PON2, SACK1A, EPHB3, KLHL24, JTB, LTBP1, DTD2, ITGA2, CAPN3, SIK2, ZNF853, AFF1, PKHD1, TTC23L, KRTDAP, ADORA2B, OXA1L, SLC25A4, LIMD1, CAPZA3, IL12A, BCKDHA, RBBP4, CFAP141, MYH15, KCNF1, MPZ, CUL2, MAP1LC3B2, JADE1, LDAH, METTL16, NTRK1, SAV1, CD47, HEXIM1, EFEMP1, ZBTB10, TBXAS1, FOXD1, MALL, SLC39A11, CFHR4, BICRAL, PPP1R3B, USP54, IL33, TMEM135, LPIN1, MED13L, SPIRE1, SPIC, STRN3, PLEKHM3, EGFR, HUNK, FARS2, HAPSTR1, ATP6V0A4, AKAP6, CFAP95, SLC35F2, KHDRBS3, USP39, BMPER, KLF3, KCNK1, ETHE1, CLEC7A, FYB1, GPR68, ZNF385B, CPNE4, NMNAT2, VPS35L, PATJ, NRCAM, PLD1, MPO, TAF8, CHD2, PPP6R3, MYC, ADK, FEM1C, SWAP70, PDC, TRAPPC9, BMPR1A, MAN1C1, ACO1, ATP7A, XCL1, ATP1A1, LPGAT1, MPZL3, AGR3, SLC28A3, ARHGEF4, TCERG1, SLC1A3, GON4L, AOAH, CXCL13, IGF1R, MFSD2A, MTMR3, KIF16B, C1orf116, DAW1, RIMBP2, KLC1, AGPAT5, ANKS1B, MR1, CEP250, CDC73, MICAL3, GPD2, IL1R2, PGS1, CEP112, FAM184A, ABR, PSG6, GGTLC1, PTDSS1, CORO1C, CCND1, FXN, HMGCS2, ITIH2, MMD, HORMAD2, LAPTM5, CADM1, SUCO, R3HDM1, LAMP3, N4BP2, NEGR1, CYP24A1, MMP13, PRR15, KALRN, RPL32, PDGFC, PENK, AP4S1, TG, ACO2, DGCR2, DOCK9, LEKR1, VWF, ACTC1, LGALS3, LAMC2, TBC1D14, MYBL1, OLFML3, LPP, ROR1, TSPAN3, INPP5D, TMEFF2, ZSWIM2, NCOA6, NKX2-8, LMX1B, SPRING1, NINJ2, IER5, ATP5PO, EPS8, IGSF3, HIPK1, CDK5RAP2, ALK, FER, P3H2, ACBD6, HLCS, RIMKLB, MME, KIF24, PDE4B, DMRT1, TENT5C, DAAM1, MTHFD2L, SCFD1, C1orf210, SPIDR, COL28A1, MAP6, SSTR1, SP4, LIF, NATD1, BAGE, REL, GNLY, ALDH3A2, SLCO2A1, TRDMT1, NBAS, FRY, REG4, MSRB3, IGSF5, AMOTL1, MET, BCR, AMPH, LIMK1, DOT1L, DNAJB4, C11orf65, RBFOX1, RAD51B, GCLC, PARD6B, ZC3H12C, HDAC1, SAMD7, MACROD2, TFEC, NYX, LPCAT1, SH3KBP1, DHX40, CDKAL1, CFL2, ASAP1, ARL15, XPR1, SIX4, SAMD4A, MYO5C, ZC3H7A, ARMC9, GPR37, DHX37, ERLIN2, BCL9, TMEM65, NIPSNAP1, C14orf119, TREM1, EVX1, ASCC2, PPP1R14C, RPL18A, IFT80, PAK1, DSCAML1, RNF121, CADPS2, CHGB, SDC3, TTC7B, CEACAM6, INTS7, ANKK1, MAML2, BCL2L15, C11orf86, PON3, HGD, RRAGC, ELFN2, FGF8, FGFBP1, XXYLT1, DMRT3, PIGU, PPARGC1B, RLF, HECTD1, MFAP3, MTBP, SIRPA, EPHA4, LITAF, ARMC3, SLC7A6, SLC1A4, TNFRSF21, PTPN1, LARP6, TBC1D10A, KIAA1217, CCL20, RANBP17, TEX101, ADAM22, LRRC52, ARHGAP5, DDX10, DMBT1, MAF, IMPA2, FBXW7, EIF4G3, VPS53, DST, PPP1R14D, KIRREL3, EMB, ZSCAN20, IL17A, RTKN2, CCDC54, MAPK1, MCC, C8orf76, ASAP2, SRP54, RAPGEF1, DAPK2, CDC42BPA, ARL8B, EEPD1, MAN2A1, ZNRF2, PARN, ZKSCAN1, IFT27, TPM3, CXADR, CD200R1L, CSNK1D, TRIM45, MGMT, MRPL35, CLPTM1L, SHLD1, C7orf25, KCNK5, NCALD, SRP19, VPS39, MTAP, USP32, NKX2-2, ABCA4, MLPH, MEF2D, CCDC82, NKD1, CREG1, TTC39C, ALKBH8, ENTPD6, DOCK4, IGIP, CEBPD, COL6A3, HABP2, LTBP2, IL10RA, DGKG, STARD13, MTHFS, SRD5A2, ABCA13, GFPT1, ALG9, CAPZB, CALM2, FKBP1A, LENG9, H2BC18, MRPL48, CSPP1, BTBD9, NOL10, SGK3, SNX25, DNAH17, PLET1, SMCO2, RUNX1, NRP1, SPRED2, LRIG3, MAP3K9, SDK1, N4BP1, PNN, NEU2, EIF4H, FDX1, MFSD6, TJP1, PARP1, GMDS, CRTC2, NOD1, SND1, TSC22D2, MREG, BMX, SLC26A9, SP7, CDC27, DLK1, DENND2B, PSD2, PPM1A, AZGP1, KCNK12, LNX1, L3MBTL4, FBF1, ALG8, IMPG2, NME7, COL21A1, ACP3, EGLN3, PDGFD, PAPOLG, NAA30, ASIC2, RPS27, DTNB, TRIM33, POLE2, CD247, CD3E, SVIL, XCR1, PPEF2, ODC1, WIPF3, CRIM1, COL8A1, IGF1, PRR4, TMEM200C, H2BC21, SRGAP1, FRMD3, DLC1, S100A10, KCNMA1, SLIT3, SH3BP5, PRR5L, NSG2, IGFBP2, TANC1, DENND1A, MACF1, PDE4D, WTAP, ETV3, PPP2R3C, CABLES1, CHRAC1, CALML3, SPTB, F3, TIMP3, TLE3, SLAMF1, AGAP1, PRKCA, MISO1, ERBB4, RAI14, CCNY, OPA1, CTNNBIP1, HMCN1, CRADD, TBC1D4, TMX1, GRAP2, GPRC5A, PTGER2, TOMM40L, FXYD6, DISP1, RFXAP, DRC8, ASPHD2, DAPP1, ANKFN1, SETDB1, SCAF8, TGM7, GTPBP4, SMG7, FANCC, CSF3R, LIFR, SCIMP, KIF5B, CLDN10, FAM78B, DNAJC13, SERPINB9, BPIFC, ABCB4, TMT1B, S100A11, HS6ST2, PBX1, VTI1A, SGMS1, SYCP1, GREB1L, PXDC1, SHANK2, CDC7, ATP1A2, LLPH, MAP2K5, ZHX2, BMP2K, SLC19A3, STARD8, HLF, MPHOSPH9, C12orf42, NOVA1, DLX2, NPAS3, FHAD1, PTP4A2, ENTREP1, ANKIB1, CFAP251, CHMP4B, BCL6, FERMT2, CDRT4, CAVIN1, SPTBN1, ACTN4, HSD3B1, GOLGA7B, TMED2, SYT6, SNTB2, SDC1, MXI1, DCAF8, NRAS, TM4SF19, CLIP4, KIF18A, NDUFAF5, COL5A2, MEP1A, C19orf12, MON1B, IKZF2, RAP2B, EXOC6B, MED13, SORL1, VAPB, USP48, NUBPL, TNFSF15, KRT4, GOLPH3, CCDC50, ADARB2, SEMA3A, ADGRF1, PAX9, CCDC60, TENM4, EP400, CD96, CPD, PLB1, NRROS, GLDC, CYP27C1, SFT2D2, ST3GAL3, SELENBP1, DMRT2, MACC1, YARS1, HELZ, LCLAT1, IMPA1, NBEA, XRRA1, SLC45A4, PEMT, NUP210, CNIH3, SMAD3, ACTR2, RPH3AL, AUTS2, RNLS, PAWR, RAB3B, MORC2, PRKCH, HINT1, PHC2, LY6K, DNAJC5B, LANCL1, SHE, CD9, HMGA2, KLF7, TNS3, DCANP1, UQCR10, QTMAN, MPP7, TOX3, DIABLO, SHB, ADD3, CHEK2, ZNF195, FTO, BBX, SLC40A1, LSM3, C3orf52, FHIP1A, TRIO, ITGAV, JARID2, NOX1, ABAT, PLS3, LMO3, RUSC1, NIN, GSAP, ZC3H13, EVA1A, NCAPG2, PRDM2, ASB7, PECAM1, CCDC102A, SLC39A13, RALGAPA1, SEC16B, ESRP1, ZBTB38, HNMT, NEB, ADGRG6, G2E3, HHLA2, RPLP1, NXN, SLC25A13, MIB2, ARAP1, DYNC1I1, DIS3L2, GAREM1, PITPNC1, TBC1D2B, ARHGEF26, SORCS2, MTF2, STX8, JUP, TXNDC11, FOXK1, BBOX1, ATXN1, FASLG, GNPAT, ARFGEF1, OSBP2, GALNT14, NUDCD3, SLC16A7, C1GALT1, APBB2, VPS13B, NIBAN1, KIAA1958, SLC26A4, LMTK2, RPL37A, BAG2, CPT2, RTL9, BRF1, LGR4, RPTOR, STK31, MAGI2, CCR7, SLC37A1, RERE, ZNF536, FAM241B, ZFR, CCNL1, CAMK2G, NT5C1B, HIBCH, PALLD, SPTSSB, TMEM229A, GPR45, SNX29, NFIB, PLCE1, RPGRIP1, ZBTB8B, NCEH1, DHRS7, DNAH11, RAPGEF2, CARMIL1, PAX5, TESMIN, MYBPC1, PLA2G5, NYAP2, KRT37, KPNA7, CEACAM5, WIPF1, NDRG1, MTSS1, SLC35D2, ETV1, CKAP5, SYT1, STAT4, SPAG1, HPCAL4, RCL1, ATG16L2, MAP4K3, FMNL2, SNTB1, PGBD5, CAMKMT, SCG2, EAPP, ACOXL, CD59, PLEKHH1, PIGL, BEAN1, HNRNPUL1, ENAH, PEBP4, CNBD1, PGLYRP4, CYP2B6, PTEN, SIPA1L2, ZDHHC3, SERPIND1, NID1, PPP3CA, FAM177A1, BCL2L14, IKZF3, ALDH3B1, ADGRD1, GSDMC, ATP11A, NAV1, CGN, DHRS9, PLA2G6, ANKFY1, ARHGAP12, ZNF664, LBH, TRIM2, CENPU, TMEM100, PAPSS2, TRIM56, RIMS2, CASD1, TNIK, BACH1, FRMD6, SLC30A7, LONRF3, ST6GAL1, SPMIP2, HIP1, PFKFB3, EHD3, DDR2, SUSD6, CD2AP, MLXIP, LRRC71, GALNT2, HCAR2, SLC8A3, PARD3, SLC16A1, TOR1AIP1, NCAPH, SUCNR1, BTG3, EXT1, VAMP5, CLIC5, DENND3, VPS13D, ATP1B1, MEGF9, MYT1L, IER3, FARP1, PITPNM2, PRRC2C, SMNDC1, GNG4, OTUD3, CTNNB1, NFKBIA, KCNQ5, NEU3, MANSC1, DSCAM, PTP4A1, SEC23A, ITSN2, DLGAP1, RFLNA, EFR3B, GEMIN4, PRIM2, ANKRD33, ESR1, FAXDC2, BRMS1L, ATP9A, ZNF687, GRM3, BTRC, PARD3B, IL1RAP, HNRNPDL, RBX1, LIMCH1, MDFIC, NEDD9, HSD17B6, LMCD1, FOSL2, TFB2M, CAVIN2, PTAFR, ANO1, SERPINB6, UBR3, CNOT12, AKR1D1, FER1L6, CEACAM3, ARHGAP20, PRORP, MOB1B, SP3, TMPRSS13, CCNJL, FAXC, HK2, DGKD, BAMBI, NXPH1, CNGA3, PDE4DIP, VIT, AKR1C3, ERMAP, PAM, PUS7, SEL1L3, EDARADD, PPP2R5E, ASB3, RPS27L, TMEM132D, MIPOL1, DOCK5, FAM168A, AAK1, COCH, ATP5MG, ACP7, CHST11, SPTSSA, RFTN1, SEPHS1, ATP5MC3, TMEM245, AK2, ESYT3, CERS6, PSD3, SENP1, VAV1, MXRA7, CAPN10, RIPPLY3, MYO3B, SCARF1, NMU, KCTD21, SLC22A23, CLEC16A, ATG16L1, AKR1C1, SFTPB, WDR64, IFNGR2, NHSL3, ZNF10, RAP1GAP2, HPCAL1, TAF1B, PTPRM, ARRB1, ARL4C, TRIB1, ANKRD46, PTPRJ, HAT1, SFSWAP, NRP2, TLE1, AKAP13, SC5D, ARHGAP21, CRIPT, KIZ, CLPB, VAPA, HYCC1, SOWAHC, PDPN, OSMR, SLC44A1, ST3GAL1, HRH2, MYL4, NSMCE2, SRBD1, PELI2, RBM25, ELP4, CALCOCO1, CFTR, NAMPT, CSDE1, BAG3, LMBR1, GLI3, NEUROD1, XCL2, RPA3, PARM1, ETV5, AGK, TEK, ETS2, C12orf71, SCMH1, ARNT2, PPP1R16B, GFUS, PRKD1, PTK2, POLR2D, CD244, GALNT15, ABCC4, CAMK1D, KIAA0319L, CAB39, IGFBP1, PIK3CB, TOX, HS2ST1, SGPL1, SLC19A2, KANK1, PKP4, PCMT1, NUAK1, SCIN, BAZ1B, CDC42EP3, RDH10, DNAJB13, TMEM87A, RYBP, AKR1C2, CFLAR, IL1R1, TMEM229B, RGL1, GRHL2, KDR, DGUOK, TMCO5A, BCAS3, AKR1E2, PKD1L1, GLCCI1, ERCC4, LRMDA, MMADHC, MARCKS, MAGI3, UNC13B, CCN4, MAD1L1, CLIP1, RASAL2, GRIA4, SLC20A2, FOXQ1, TMEM266, MBIP, FNDC3B, VWA3B, TESC, JOSD1, KRT19, SMAP2, TPRG1, EYA3, CRYZ, CDH17, LYPD6, ANKRD29, NPAS2, SPECC1L, SYK, ANAPC4, SNED1, CTNND1, C1orf21, SLC38A6, EGLN2, TBX15, ICA1, TTC7A, TRAK1, TMEM67, UACA, BEST3, PSMA6, STX1A, TAOK1, DHCR7, MID1, KRT31, KCNN4, ADCK1, PXYLP1, EBF3, ATP8A1, NGF, FRMD4A, ABHD4, SLC25A21, BUD13, SLC35F5, ZNF782, P2RY4, BICDL1, CYP4B1, ABHD12B, VAMP4, KCNIP4, NKX2-1, BBS9, NAP1L1, HIF1A, TDP1, ESRP2, ARF6, PHF21A, IFT122, ZNRF3, MTMR12, KCNU1, MGLL, GAS1, MRPS18A, SCARB1, PAG1, SNX30, SETD7, P2RY2, TMEM156, TSGA10, PARP8, PLEKHA5, PRKCE, NOG, CNTNAP2, PALD1, SLC4A4, RNF10, LRATD2, FAM13A, CEACAM19, C16orf89, PAX6, CDH5, AFF3, RBMS3, SLC39A10, NFIX, NEBL, PCDH17, MRPS15, KDM2B, PLEKHG3, CTTNBP2NL, HOPX, BRD10, PUM2, COPS8, FRMD5, ATP1A4, NPL, PTER, CYGB, ME3, MYO10, TOP1, ADHFE1, EML4, PVALB, HYDIN

Column: pone.0142061.s001.xlsx-Table_K-Unnamed_10
Genes (262): C12orf76, RUNX1, KCNB2, CNN3, NES, SPAG17, SLC38A1, GALNT2, PDE4DIP, BCAR3, SERPINB6, CEP250, NSG2, ANKRD29, PSMB5, MED13L, DPYD, TBC1D22A, CEP72, SETBP1, ABCD3, SLC8A3, HMGCS2, GALK1, MACROD2, FHOD3, CDH13, CLU, KIF20B, NALF1, SSH1, ABCB1, CEP192, SLC45A4, CACNA1C, ZFHX3, UBE3B, VPS41, KIF3B, SYT17, TENT5C, GUCY1A2, DNAJB13, RIT2, TRIO, PKN2, C14orf132, HYDIN, CEP20, ARRB1, SLC36A4, BEAN1, SCAPER, PEMT, CD84, SBK1, CORO1A, PRCC, ABR, TSPAN2, RBM47, IL17A, SDK1, FAM110B, TENM4, OR6Y1, CCDC14, ALK, IQSEC1, USF1, PDGFRL, PPP2R2A, NEDD4, S100A10, AACS, PBX1, CDH6, NKX2-8, SHLD1, CDK5RAP1, KCND3, CD99L2, TRIM77, PTBP2, RANBP3, SPRY3, SLC39A13, WWOX, STIM2, PTPRM, CD93, EFEMP1, ARIH1, TLCD4, LRMDA, TOX3, GCLM, TK2, F3, GAREM1, UBE2E2, HSD3B1, NEDD4L, CUEDC1, ADCY2, DLG5, DR1, ESRP2, NKX2-2, ZC3H7A, TM9SF3, SYT7, SLC39A1, MRTO4, WBP1L, SSBP3, ANKRD30BL, SEPHS2, WARS2, OPA1, ABCC8, AK7, XYLT1, RAB10, C16orf54, C12orf42, SCNN1B, MAN1A2, ST18, SLC44A3, PTPRN2, ABLIM2, IL21R, TMEM63C, RICTOR, NARS2, SERPINB8, ADAMTS18, MRPS35, SLC22A23, GTPBP4, CLEC12A, CTNND2, NCALD, PRDM2, DDC, PAX6, KLHDC4, FARS2, RUSC1, PIGN, GFRA3, RAB3B, DSC3, ASXL3, MAN1C1, RGS7, MECOM, DEPDC4, ERCC4, BACH1, TJP1, CDH18, RORC, TRIT1, MBIP, RNLS, CCDC190, AMOTL1, SLC16A7, SLC6A18, CCDC18, NGF, ABCA4, MCPH1, ENC1, TMEM132D, LEKR1, UBAC2, SEZ6L2, ZNF396, RAI14, PTP4A2, NEDD9, KSR2, MCF2L2, CNTNAP4, DRAM1, SLCO3A1, PYROXD1, ABHD17B, TOX2, LRRC71, KIT, ARFGEF1, CXCL13, GANAB, LDLRAD4, HMGA2, MTSS1, TMEM135, CCDC102A, BPHL, FNBP1L, PPP1R3B, DOCK5, TTC33, SZRD1, CCR4, TPD52, SMPD3, SNX29, BCL2, WNT4, CTNND1, CDH1, CRYGN, ERICH3, SRRM3, RBM25, GPRC5C, TLE1, NUTF2, ARHGAP29, ESPL1, CD59, ALG14, RAP1GAP2, CACHD1, PMF1, ASB7, OTUD3, CACNA1D, BMERB1, WDR74, IFRD1, MOSMO, ATF3, CTCF, DLGAP1, SLCO1B3-SLCO1B7, LMX1A, TNS2, REG4, SPIC, KALRN, ZBTB38, TMC5, RIPOR2, ATP1A1, NFIX, RAB2A, OLFML3, SLC6A17, GRM3, CTTNBP2NL, GPRIN2, MAPK3, CTNNBIP1, RBM33, ADGRL2, EGR2

Column: pone.0142061.s001.xlsx-Table_N-Table_N_Overlap_of_substantially_regulated_genes_NKX2-1_knockdown_and_NKX2-1_binding_peak-associated_genes
Genes (20): MAD1L1, GLCCI1, BAZ1A, FBF1, ENTREP1, EMP2, EGFR, LRMDA, SOS1, EML1, MS4A15, CNST, ADCY6, SLC1A3, LARP6, EPB41L2, NMU, ADTRP, ANKRD46, EFR3B

Column: pone.0142061.s001.xlsx-Table_N-Unnamed_4
Genes (105): PPM1K, XKR7, TATDN2, FHIP2A, NDST3, TRAPPC9, CCNDBP1, SEMA6A, CDH6, SLC12A7, GNG4, CSRNP3, FOCAD, CHD7, MMP1, EGFR, MAP2K6, UBE2G2, RIMS2, BMPR2, CDH10, RPS12, MCTP1, BAG2, ZNF608, BMP5, MRPL42, BEND6, MSI2, PAX9, TSEN15, RAI14, NKX2-1, SULF2, CBLB, TBC1D2B, RREB1, TOX, SYBU, THNSL1, UVRAG, SLC38A2, FNDC3B, SAMTOR, ELK3, ERCC4, CCN2, BCL2L2, MCOLN2, SAMD4B, GLS, CYBRD1, TRAK1, E2F7, MFSD1, LYPLA1, NTM, CACNB1, IGFBP3, MSL3, SOSTDC1, EGLN2, SPRY2, BCAS3, RALA, BMPR1A, NHLRC3, ADGRL3, PRELID2, NFIA, BDNF, SATB2, COMP, CRYAB, CHCHD7, MAB21L3, KHK, DPYD, TMEFF2, MID1, ARHGEF26, NHEJ1, SCN9A, RFPL4B, NECAB1, DOK6, CDH23, BCHE, PCDH9, GLRX5, KDM7A, MINK1, SMAD6, BMAL2, PIK3CB, BTBD9, NCOA3, REEP3, SOX5, OGFRL1, SPRYD7, DDX3Y, MED30, ARL4A, ARRDC3
